Paper: PMC11841333
Source: Rummagene, which extracts columns of genes from supplementary tables. Genes are given as human symbols even where the study used another organism, and not in the table's order.

Column: 13048_2025_1617_MOESM2_ESM.xls-Sheet1-Unnamed_2
Genes (55): ERRFI1, ARHGEF12, TLE4, CDH13, SDC2, ACTN4, BHLHE40, NFKB1, IDH2, LRIG1, TIPE2, FGFR1, ZNF143, MAPK8, TRAP1, LASP1, KDM3A, MUC4, ADAM17, TNFSF12, CXCL8, FSCN1, LMNB1, SPRY2, GLI1, SKIL, PGF, FST, MTHFD2, NUCB2, EPB41L5, EIF2S1, RUNX2, MMP14, JUNB, ANXA1, GDF15, LIMA1, IL18, POGLUT1, MAPK14, CRIM1, NAMPT, ESR2, SOCS3, LRG1, EGLN3, SIRT1, GLS2, IRF6, TRIM11, IDH1, IL6R, HSF1, GEMIN2
